Paper: PMC6172447
Gene lists read by software from the paper's tables and supplementary files (Rummagene). Names were converted to human gene symbols, whatever the organism studied; row order is not kept.

Column: mmc2.xlsx-Supp_Table_1-Table_S1
Caption: See also **Table S1**  Table S1. Kinome Selectivity Data, Related to Figure 2The enzymatic activity of human recombinant kinases was measured after treatment with ULK1 inhibitors at the indicated concentrations using radiometric assays. The percent activity remaining (compared with vehicle control) is indicated, as is the percent inhibition, calculated by subtracting the % activity remaining from 100%. The relative inhibition compared with ULK1 is also shown (where relative inhibition [%] = [kinase % inhibition/ULK1 % inhibition] * 100) within each compound. ULK1 data are indicated in red, and all other kinases are alphabetized
Genes (242): VRK2 ATR STK32B PNCK HIPK2 PLK1 STK32C ERN1 ULK1 PKD2 ULK3 DDR2 STK24 FRK ALK NEK7 DCLK2 FGFR1 LYN MARK2 CLK4 BRSK2 NEK4 STK32A STK11 MST1R PAK6 RPS6KA4 MARK3 IRAK4 PIM1 MAP2K6 PLK2 FLT1 SNRK DYRK3 MARK4 CDK9 AKT2 JAK2 ACVR1B MAP2K1 STK33 ULK2 PRKDC BRSK1 CLK1 INSRR MAP4K5 SIK3 BLK CHEK1 STK26 GRK6 SRPK3 PKN2 SRPK2 TLK2 ROS1 MAP3K10 CDK5 TYK2 TSSK1B PAK3 SRPK1 STK17A CSNK1G2 HIPK1 MAP3K5 AKT1 AXL MYLK2 PAK4 ITK NEK11 MAP4K4 PTK2 IGF1R TAF1L GSK3B STK38L NTRK3 GRK2 AURKB MELK PAK2 MOK RPS6KA6 TXK MAPKAPK3 GSK3A NTRK1 CDK3 STK25 NEK3 DAPK1 NTRK2 EGFR MAPKAPK2 ABL2 GCK GRK3 RPS6KA3 PTK2B SIK2 NEK6 TEC DYRK1A SRC TNK2 SBK1 LTK STK17B EIF2AK2 JAK1 MAP3K3 NEK2 TNIK TBK1 FLT3 STK10 PRKAA1 RPS6KA1 CDK2 CDK7 BMPR2 RPS6KA2 EIF2AK1 NEK1 NIM1K ACTR2 GRK1 DAPK2 RAF1 TSSK3 CDC7 PKN1 MST1 JAK3 DYRK2 CDK18 PAK1 DYRK1B TTBK2 DAPK3 FGFR4 ZAP70 TYRO3 HCK HIPK4 PDK1 CDK12 BRAF TSSK2 MAPK10 KIT MAPK9 TSSK4 LCK NEK9 FES PRKG2 BTK RPS6KA5 GRK5 PTK6 PRKG1 MINK1 IRAK1 DDR1 CLK3 TTBK1 TTK CLK2 INSR SGK2 CDK4 FGFR3 CDKL3 CILK1 CHEK2 RIPK2 TLK1 AURKC SYK SGK3 EIF2AK3 ATM PRKX MAP3K9 ROCK1 MYLK FLT4 CDKL1 MAPKAPK5 MYO3B MARK1 MTOR PIM3 PAK5 MKNK2 KDR CSK DCLK3 CDK6 FYN FER FGR PRKAA2 ROCK2 STK3 PLK4 RIPK1 FGFR2 STK35 EIF2AK4 MERTK LIMK1 SLK MUSK MAP3K2 ARAF LRRK2 HIPK3 PLK3 BMPR1B PASK CSF1R RET MET ACVR1 MAP2K2 AKT3 MAK MAPK8 TAOK2 MAP4K1 MAP3K20 PIM2 NLK SGK1 BMX
